Source: Rummagene, which extracts columns of genes from supplementary tables. Genes are given as human symbols even where the study used another organism, and not in the table's order.

Genes (17): ATF1 BMP2 BMP4 CCND2 CDH1 CDKN1A DUSP10 EIF3H GREM1 HAO1 LAMA5 MYC PITX1 POLD3 POU2AF1 RHPN2 SMAD7
Column: v1.xml-Table_1-Gene

Paper: PMC5778444
